Paper: PMC2453631
Source: Rummagene, which extracts columns of genes from supplementary tables. Genes are given as human symbols even where the study used another organism, and not in the table's order.

Column: 1759.nxml--Unnamed_0
Caption: of some of these markers vary when discussing MSC derived from humans versus mice (**Table 1**)  Markers used to characterize or extract human and murine MSCsFACS markersCD10CD11bCD13CD29CD31CD34CD44CD45CD73CD90CD105CD106CD117Stro-1Flk-1Sca-1
Genes (11): ANPEP, ITGB1, NT5E, PTPRC, MME, THY1, CD44, CD34, VCAM1, KIT, PECAM1
